Paper: PMC2034384 (part 1 of 2)
Source: Rummagene, which extracts columns of genes from supplementary tables. Genes are given as human symbols even where the study used another organism, and not in the table's order.

Column: 1476-4598-6-57-S4.xls-exporter_xls-Unnamed_15
Caption: The major influences of RIP1**4**  Additional file 4Supplemental Table 8. The 1,115 genes in Figure 5 with a fold-change of 1.8 or greater in any of the four treatment groups with p-value < 0.01  Click here for file
Genes (685): AAK1, ABCA1, ABCD1, ABCG2, ABTB3, ACKR3, ACOX1, ACOX2, ACSL3, ACTR2, ACTRT3, ACVR1B, ACVR2B, ADA, ADAMTSL4, ADGRA2, ADM, AFF3, AHCTF1, AHSP, ALDH1B1, AMER2, ANKRD6, ANOS1, ANP32A, ANXA11, AP1AR, AP1S2, APOBEC3F, AQP11, ARAP3, ARG2, ARHGAP29, ARID2, ARV1, ASL, ASNS, ASRGL1, ATOH8, ATP5PF, ATP6V0A4, ATRX, ATXN2, B3GALT5, B3GAT3, B3GNT5, BAALC, BACH2, BAMBI, BCKDHB, BCL6, BCOR, BLNK, BLTP2, BLVRA, BMF, BRI3, BRI3BP, BTG2, C14orf132, C18orf54, C1orf115, C1orf94, C21orf91, C6orf141, CA11, CA12, CA2, CADM3, CALD1, CAMK2N1, CARD10, CARNMT1, CASD1, CBLN1, CCDC18, CCDC186, CCDC90B, CCKBR, CCNE2, CD200, CD44, CD9, CDC14B, CDC42, CDC42BPA, CDC42SE2, CDK17, CDK18, CDK6, CDKN1B, CENPL, CEP41, CERKL, CGN, CHD4, CHD7, CHEK2, CHN2, CHST4, CHST6, CLCN5, CLDN10, CLDN2, CLDN23, CLDN6, CLEC4D, CLIP1, CLK1, CNTNAP2, COCH, COL22A1, COL4A1, COL6A2, COL9A3, CORO2A, CORO6, COTL1, CPEB4, CPLX2, CPM, CPT1A, CRABP2, CRIPTO, CRLF1, CRLS1, CSMD2, CTHRC1, CTSV, CUL3, CUX1, CXCL14, CYCS, CYP1A1, CYP26A1, CYP26B1, DAB1, DACT1, DACT3, DCAF7, DCBLD2, DCX, DDX17, DDX25, DENND4C, DEPTOR, DHRS3, DHX32, DIDO1, DIRAS3, DLC1, DLG1, DLGAP1, DLX2, DLX5, DMRT1, DOCK5, DPP6, DPPA3, DPYSL3, DRAXIN, DSP, DUSP10, DUSP5, DUSP9, EGFR, EIF2S3, EIF4A2, EIF4B, ELF3, ELF4, ELL2, ELOVL6, EMILIN2, EML4, EMP3, ENC1, ENO3, ENPP1, ENTREP1, EOMES, EPAS1, EPB41, EPB41L2, EPB41L4B, EPHA1, EPHB3, ERBB2, ERBB3, ERCC4, ESCO1, ESYT3, ETS1, EVA1C, FABP7, FAM107B, FAM110B, FAM124B, FAM13A, FAM171B, FAM89A, FAR2, FBXO41, FCF1, FEM1B, FEZ1, FGD4, FGF2, FKBP5, FLRT2, FMNL2, FNBP1L, FNDC5, FNIP1, FOS, FOXD3, FOXN4, FOXO4, FOXO6, FOXP1, FOXP4, FRAT2, FRS2, FUT1, FXYD6, FZD10, GABBR1, GAD1, GALNT12, GALNT6, GALR2, GATA3, GATA6, GCNT2, GJC1, GLI2, GLS, GLT1D1, GNA13, GNG2, GPC6, GPD2, GPM6B, GPRC5A, GRB14, GREM2, GSDME, GTSE1, GULP1, HAS2, HAS3, HDAC9, HECTD1, HES1, HESX1, HK2, HLA-DPB1, HMCN1, HMOX1, HNRNPD, HNRNPU, HOMER3, HOXA1, HOXA2, HOXA5, HOXB13, HOXB5, HOXC4, HOXD3, HOXD4, HSD17B11, HSP90B1, HSPB8, HTR1D, HTRA1, IFI16, IFITM1, IFT22, IGDCC4, IGFBP6, IL4R, IL6ST, INCENP, INHBB, IRF9, IRX2, ISYNA1, ITGA4, ITGB8, ITIH5, ITPR2, IWS1, JADE1, JADE3, JAKMIP2, JAM3, JMJD1C, JPH1, JUN, KAT2B, KAT7, KCNG1, KCNJ4, KCNN2, KCNN4, KCNT2, KCTD12, KDR, KHDC4, KIF1A, KIF21B, KIF26B, KIF3A, KIFAP3, KIZ, KLF13, KLF4, KLHL24, KLHL29, KLHL4, KLHL7, KLK13, KMT2C, KMT5A, L1TD1, LAMC2, LARS1, LCA5, LEMD1, LETMD1, LFNG, LGALS8, LHFPL4, LIMS1, LIPT1, LMCD1, LMO3, LNX1, LPAR3, LPAR4, LPIN1, LPP, LRAT, LRMDA, LRRC34, LRRC4, LRRC8A, LRRK1, LTBP3, LYPD1, M6PR, MAGI2, MAML2, MAP3K8, MAPKAPK2, MCOLN3, MDK, MECOM, MED13L, MED18, MEIS1, MEIS2, METRN, METTL16, MID1, MMP15, MMRN2, MPHOSPH9, MPP2, MRPS6, MRS2, MSX2, MTAP, MTSS1, MYCT1, MYLIP, MYO5B, MYOM2, NAIP, NAV2, NBEAL1, NCAM1, NCOA2, NDRG2, NEFH, NES, NEURL2, NFIA, NHS, NHSL1, NLGN4X, NMU, NODAL, NOTCH2, NPPB, NR2F6, NR6A1, NRIP1, NRP1, NRP2, NUAK1, NUP43, OAZ2, ONECUT1, OPRK1, OTUD7B, PALM2AKAP2, PAXBP1, PBX1, PCBP2, PCDH17, PCDH19, PCDHAC2, PCED1B, PCM1, PCNX2, PDE4DIP, PDGFB, PDGFRA, PDLIM1, PDLIM2, PDZD4, PEG10, PEX13, PGGT1B, PGPEP1, PHACTR2, PHC1, PHLDA1, PHLDA2, PHLDB2, PIK3C2B, PIM2, PKP2, PLAGL1, PLCG2, PLEKHA5, PLEKHB1, PLIN2, PLP1, PLPP4, PLXDC2, PMAIP1, PMP22, POLR3G, PPAN, PPFIBP2, PPIA, PPP1R1A, PPP2R3A, PRDM14, PREX1, PRICKLE1, PRKCH, PROK2, PROM1, PRR5, PRRC2C, PRSS1, PRSS23, PRXL2A, PTBP2, PTBP3, PTGR3, PTPRU, PTPRZ1, PURA, PURG, PYCR2, RAB38, RAB3B, RABGAP1L, RAPH1, RARA, RARB, RASA3, RASSF8, RBAK, RBM20, RBM39, RBMS1, RBP1, RCAN1, REC8, RESF1, RET, RFX3, RFX7, RGMB, RHBDF2, RHOC, RIMKLB, RIPOR3, RND1, RNF152, ROR1, RPP25, RTKN, RTN1, RUNX1T1, RUNX3, SAMD4A, SAMHD1, SCD, SCML1, SDE2, SEMA3A, SEMA4D, SEMA6D, SERF1A, SERPINB9, SERPIND1, SERTAD2, SF1, SFRP2, SGCE, SGCG, SH3BGRL2, SH3BP4, SH3PXD2A, SHANK2, SHC1, SHD, SHISA2, SIPA1L2, SKAP2, SKIL, SLC10A3, SLC13A3, SLC15A2, SLC16A9, SLC1A6, SLC22A23, SLC25A15, SLC29A1, SLC2A3, SLC37A1, SLC39A14, SLC44A1, SLC7A5, SMAD5, SMAD6, SMG7, SMIM43, SMPDL3B, SNAPC1, SNX10, SNX5, SOCS2, SOCS3, SORBS1, SORBS2, SP8, SPATA13, SPATS2L, SPINT1, SPOP, SPRED2, SPRY4, SPTBN1, SSBP1, STK17A, STK4, STON2, STOX2, STRA6, STRAP, STYX, SULF1, SULT1A1, SULT1A2, SULT1A3, SUSD3, SYNJ1, SYT13, SYTL2, TACC2, TAF15, TAFA4, TAGLN3, TAOK1, TBC1D1, TBC1D16, TBC1D8, TBX3, TCF7, TCF7L1, TENM4, TENT5A, TENT5B, TERF1, TESMIN, TFAP2A, TFPI, TFRC, TGOLN2, THEM5, THSD7A, THY1, TIAM1, TIMP3, TLCD3A, TM7SF3, TMEM131L, TMEM132B, TMEM135, TMEM158, TMEM200A, TMEM266, TMEM38B, TMEM41B, TMEM63A, TMEM88, TNC, TNFAIP8, TNFRSF8, TNFSF15, TNS3, TOB1, TOX, TOX2, TOX3, TP53, TPM4, TPRA1, TRA2B, TRH, TRIB2, TRIM14, TRPM3, TRPM7, TSHZ1, TSPAN12, TSPAN18, TSPYL2, TTC13, TTC39C, TUBA4A, U2AF1, UBE2W, UFM1, UGCG, UHMK1, UNC5D, URGCP, USP25, VAPB, VAT1, VAX2, VEPH1, VIM, VPS37B, VSNL1, WDFY1, WDR44, WDR86, WFIKKN1, WNK1, WNT3, WNT5A, WNT5B, XKR6, XPO7, YAF2, YKT6, YTHDC1, ZBTB3, ZC3H12C, ZDHHC17, ZFHX3, ZFP69B, ZFP91, ZFR, ZIC2, ZMIZ1, ZNF101, ZNF367, ZNF488, ZNF560, ZNF655, ZNF660, ZNF669, ZNF703, ZSCAN10, ZSCAN2

Column: 1476-4598-6-57.nxml--Gene_symbol
Caption: RIP140 targets, very few genes matching this pattern were found (last pattern in Figure **2**)  Genes changed basally with RIP140 siRNAFOLR1RAB3BSMAD5MALAT1DCXB3GAT3C14orf111CUTL1C18orf54PTBP2NRIP1RSNUHMK1FNIP1PCBP2BAT2D1FAM80BXKR6BACH1LOC158863GPD2LOC552889RBAKZFRSLC39A14HNRPUPGGT1BZNF660ZNF655CDC42ESCO1UBE2WHECTD1UFM1LOC641298GCNT2EDG7
Genes (33): B3GAT3, BACH1, C18orf54, CDC42, CLIP1, CUX1, DCX, ESCO1, FCF1, FNIP1, FOLR1, GCNT2, GPD2, HECTD1, HNRNPU, LPAR3, NRIP1, PCBP2, PGGT1B, PRRC2C, PTBP2, RAB3B, RBAK, RIMKLB, SLC39A14, SMAD5, UBE2W, UFM1, UHMK1, XKR6, ZFR, ZNF655, ZNF660

Column: 1476-4598-6-57-S3.xls-Sheet1-Unnamed_0
Caption: found (last pattern in Figure 2B). This is evident by the comparison of Group **3**  Additional file 3Supplemental Table 7. Top genes changed basally with RIP140 siRNA ranked by p-value  Click here for file
Genes (27): ARL5B, ATL2, ATP13A3, ATP5PF, ATP6V1C1, C21orf91, CCND2, CLINT1, CTBP2, DDX17, EIF2S3, FBXO41, FRS2, G3BP1, HIPK2, HYCC1, LRRC58, OGFOD1, PIP5K1A, RFX7, RRBP1, SLC11A2, SLC2A3, SLC39A14, UHMK1, ZC3H11A, ZFP91

Column: 1476-4598-6-57-S5.xls-TableS9Clust1_txt-Unnamed_13
Caption: The major influences of RIP140 siRNA were also assessed by hierarchical clustering. There were 1,11**5**  Additional file 5Supplemental Tables 9 through 14. The list of genes and expression values for each of the six clusters in Figure 6  Click here for file
Genes (192): AAK1, ABCA1, ACSL3, ACSL4, ADA, AFF3, AKAP13, AMER2, ANXA11, APOBEC3F, AQP11, ARHGAP29, ARID5A, ARV1, ATOH8, ATP5F1E, ATP6V0A4, ATXN2, AZIN1, BAALC, BAMBI, BCL6, BTG2, CCDC90B, CDK17, CENPA, CHN2, CHST6, CLDN10, CLDN2, COTL1, CPM, CPT1A, CRABP2, CRLF1, CTHRC1, CYP26A1, DACT1, DACT3, DHRS3, DHX32, DIRAS3, DISP1, DLC1, DLX2, DLX5, DRAXIN, ELF4, ELOVL6, ENO3, EPHB3, ERBB3, ERI1, ETFDH, FAM107B, FAM13A, FAM89A, FBXL7, FIGN, FLNC, FNDC5, FOXO4, FXYD6, FZD10, GALNT14, GALNT6, GATA3, GATA6, GNAO1, GNAS, GPATCH11, GPC6, GPLD1, GPRC5A, GREM2, HAS2, HOXA1, HOXA2, HPCAL1, HTR1D, ICMT, IER5L, IFT22, IGFBP6, ISYNA1, ITIH5, JADE3, KCNN4, KCNT2, LCA5, LETMD1, LRRK1, LTBP3, M6PR, MAGI2, MAPKAPK2, MDK, MECOM, MED13L, MED31, MERTK, METRN, MIDEAS, MINDY2, MMRN2, MOB3B, MRPS6, MRS2, MSX2, MTSS1, MYCT1, NBEAL1, NHS, NMU, NR2C1, NRIP1, NUAK1, NUDT4, PCDH19, PEAR1, PEG10, PHACTR2, PHGDH, PLEKHA2, PLIN2, PLXNA2, PPAN, PPP6R3, PRR5, PRXL2A, RARA, RASSF8, RBM15, RBM20, RFX3, RGMB, RHBDF2, RHOT1, RIPOR3, RND1, RNF152, RSRP1, SCARB1, SERPINB9, SERPIND1, SERTAD2, SGCE, SGCG, SH3BGRL2, SH3PXD2A, SKAP2, SKIL, SLC35F6, SLC44A1, SLC7A5, SMAD6, SMIM43, SOCS3, SPRED2, ST3GAL1, SYNJ1, TCF7, TENM4, TENT5A, TFAP2A, TFPI, THSD7A, TMEM135, TMEM41B, TMEM63A, TNFSF15, TNS3, TOB1, TOX2, TPRA1, TRPM7, TRPS1, TSPAN18, TSPYL2, TTC13, UNKL, URGCP, UST, WDR44, WDR86, WNT3, WNT5A, WNT5B, YAF2, ZFHX3, ZMIZ1, ZNF488

Column: 1476-4598-6-57-S5.xls-TableS10cluster2-Unnamed_13
Genes (166): ABCG2, ACTRT3, ACVR1B, ACVR2B, AGRN, ANKRD6, ANOS1, AOX1, AP1S2, ARHGAP23, B3GAT1, BBS4, BCL11A, BCOR, BOK, C1orf94, CA11, CALD1, CBX2, CBX4, CD44, CDC42EP3, CNTNAP2, COL6A2, DBNDD1, DCX, DDX25, DIDO1, DPPA3, DPYSL3, DUSP5, EFS, ENTREP1, EOMES, EPB41L2, EPHA1, ERBB2, ESYT3, ETS1, FAXC, FEZ1, FGD4, FHL2, FOS, FOXD3, FRAT2, GABBR1, GAD1, GFPT2, GLI2, GNG2, GNG4, GPM6B, GRB14, HDAC9, HESX1, HK2, HMCN1, HOMER3, HTRA1, IFITM1, IL4R, INA, IRX2, ITPK1, ITPR2, JADE1, JPH1, KCNN2, KDR, KIZ, KLF13, KLHDC7A, LEMD1, LHX6, LMCD1, LMO3, LPIN1, LRAT, LRFN4, LRRC4, LRRC8A, MAML2, MATR3, MMP15, MPP2, MYD88, MYLIP, MYO5B, MYRFL, NBN, OAZ2, OLFM1, PALM2AKAP2, PCED1B, PCNX2, PDGFRA, PDZD4, PHC1, PIM2, PLCG2, PLXNB1, POLR3G, PPP1R15A, PRDM14, PREX1, PRICKLE1, RAB38, RAPGEF5, RASL12, RBM25, RBPJ, RCAN3, RET, ROR1, RPL10, RTKN, RTN4, SAMHD1, SEMA4D, SFRP2, SH3BP4, SHANK2, SHISA2, SHROOM2, SLC13A3, SLC15A2, SLC1A6, SLC25A29, SLC29A1, SMAD7, SMPDL3B, SYTL2, TACC2, TBC1D16, TCF7L1, TENT5B, TERF1, THEM5, TIAM1, TLCD3A, TMEM131L, TMEM132B, TMEM178A, TMEM266, TMEM74, TNC, TNRC6A, TOX, TP53BP1, TPM4, TRIB2, TSPAN12, TSR1, TTC39C, UNC5D, VIM, VPS37B, VSNL1, ZBTB24, ZBTB3, ZIC2, ZNF101, ZNF26, ZSCAN10, ZSCAN2

Column: 1476-4598-6-57-S5.xls-TableS11cluster3-Unnamed_13
Genes (105): ABCD1, ACKR3, ADAMTSL4, ADGRA2, AFF3, AGO1, APOBEC3F, BMF, BRI3, BUB1, CADM3, CAMK2N1, CCNDBP1, CNR1, CPAP, CPLX2, CYP1A1, DEPTOR, DMRT1, DUSP9, EBF3, EML4, EVA1C, FAM107B, FAM110B, FAM110D, FAM3A, FOXK1, FOXN4, FOXO6, FOXP1, GALR2, GPC6, GREM2, HERC1, HNF1B, HOXA5, HOXB5, HOXD9, HSD17B11, INHBB, INIP, KAT2B, KCNJ4, KIAA1958, KIF21B, KLK13, KMT2A, KMT5A, LRATD2, LRMDA, MAP3K8, MED13L, MEIS1, NBPF14, NCAM1, NEFH, NEURL2, NFIA, NODAL, NOTCH2, NR3C1, NRP1, NRP2, NUP107, PBX1, PCDH17, PDE10A, PHACTR2, PIAS1, PIK3C2B, PLEKHB1, PPP1R13B, PPP2R3A, PRAC2, PRKCH, PTGR3, PTPRU, PURA, PYCR2, RARA, RARB, RBMS1, RBP1, REC8, RESF1, RUNX1T1, SHD, SULT1A1, SULT1A2, SUSD3, SV2C, TAL2, TBX3, TIMP3, TMEM50A, TMEM63A, TPTE, TSHZ1, USP25, VAT1, WFIKKN1, ZFHX3, ZMIZ1, ZNF703

Column: 1476-4598-6-57-S5.xls-TableS12cluster4-Unnamed_13
Genes (94): ADAMTS8, AGAP4, ASNS, B3GALT5, BEND3, BUD13, CARD10, CD200, CDC14B, CDK18, CENPL, CHEK2, CHST4, CHST6, CNTNAP2, CPEB4, CTSV, DCPS, DLGAP1, DLK1, DUSP10, EIF4B, EMILIN2, EMP3, ENC1, ENPP1, FAM124B, FLRT2, GATB, GCNT2, GJC1, GLT1D1, HAS3, IL17RD, KDM2B, KIZ, KLHL7, L1TD1, LAMB1, LPIN1, LYN, METTL1, METTL8, MTAP, MTX3, NBN, NLGN4X, OAZ2, PAXBP1, PDE4DIP, PDLIM2, PHLDA1, PHLDA2, PKIG, PLXDC2, PPFIBP2, PROM1, PRSS23, PTPRF, PTPRS, PTPRZ1, PYCARD, RABGAP1L, RASA3, RBL1, RET, RGS3, RUFY2, SAMD4A, SEPHS1, SERF1A, SFRP2, SIPA1L1, SIPA1L2, SLC22A23, SLC2A3, SNCAIP, SNX10, SOSTDC1, SPRY4, SYT13, SYTL1, TAF9, TBC1D8, TCEAL8, TEAD4, TFE3, THY1, TNFAIP8, TNFRSF8, TOX3, UTP3, VSNL1, ZNF398

Column: 1476-4598-6-57-S5.xls-TableS13cluster5-Unnamed_13
Genes (33): ATP5PF, CAMK2N1, CNPY3, DCX, DENND4C, ERCC4, FNBP1L, GAPVD1, GKAP1, GTSE1, IAH1, IRF9, KHDRBS1, KLHL24, KMT2C, MTDH, NAV2, NKTR, NOTCH2, PAFAH2, PGAP1, PURG, RAB14, RTN1, SCFD2, SNX9, SPOP, SUN1, TAF3, TM7SF3, TUBD1, UBE2H, ZNF3

Column: 1476-4598-6-57-S5.xls-TableS14cluster6-Unnamed_13
Genes (118): AGFG1, AHCTF1, ALDH1B1, AP3B1, AP3D1, ARNT, B3GAT3, BLTP2, C18orf54, C21orf91, CACNA2D1, CARNMT1, CCDC18, CCND2, CCNE2, CDC42, CHD4, CRLS1, CSMD2, CSNK1G2, CUL3, CUX1, DCBLD2, DDX17, DDX3X, EIF2S3, EPB41, ERLIN1, ESCO1, ETV6, FAM171B, FCF1, FEM1B, FKBP5, FNIP1, FRS2, FUS, G3BP1, GCNT2, GLS, GNG2, GTF2I, HECTD1, HNRNPU, HPS3, INCENP, ITCH, KANSL1, KHDC4, KIF1A, LARS1, LGALS8, LIMD1, LMBR1, LPP, MCCC2, MCOLN3, MCTP1, MIER3, MPHOSPH9, MTAP, MYH10, NCOA2, NIPAL3, NUDT21, NUP133, OGFOD1, ONECUT1, PCBP2, PCM1, PGAM5, PGGT1B, PLEKHA5, PLK4, PPIA, PRRC2C, PTBP2, RAB3B, RBM26, RFX7, RIMKLB, RNGTT, SF1, SGCB, SLC11A2, SLC2A3, SLC39A14, SMAD2, SMAD5, SMG7, SOX4, SPTBN1, SSBP1, STK4, STRAP, TAF15, TENT2, TGOLN2, TIAM1, TMOD3, TPM4, TPP2, TRIM14, U2AF1, UHMK1, VAPB, VTI1A, XKR6, XPO7, YTHDC1, ZC3H11A, ZFP64, ZFP91, ZFR, ZNF638, ZNF655, ZNF660, ZXDC

Column: 1476-4598-6-57-S2.xls-Sheet1-Unnamed_0
Caption: comparing RIP140 siRNA RA cells with control siRNA RA cells (Group 4 vs. Group **2**)  Additional file 2Supplemental Table 6. Top genes differentially expressed in siRNA RIP140 RA cells versus control siRNA RA cells ranked by p-value  Click here for file
Genes (37): ANKRD6, ASNS, B3GALT5, CALML4, CARD10, CPLX2, DCAF7, DLK1, FNTB, FOXP1, GPC6, HAS3, HOXA5, HOXB5, INHBB, KIF21B, L1TD1, LEF1, LRRC4, MTAP, MTX3, NODAL, PDGFA, PPFIBP2, PTGR3, SCN4B, SERINC5, SLC22A23, SPRY4, TAF9, TCHP, TERF1, TNFAIP8, TNFRSF8, TSHZ1, VSNL1, ZFHX3

Column: 1476-4598-6-57-S1.xls-TableS1-Unnamed_12
Caption: To further ensure that off-target effects were minimized, any gene that differed **1**  Additional file 1Supplemental Tables 1 through 5. Complete list of genes and expression values for each pairwise comparison in Figure 3  Click here for file
Genes (1023): AAK1, ABCA1, ABCG2, ABHD12, ABHD6, ABTB3, ACKR3, ACOX1, ACOX2, ACSL3, ACSL4, ACTR2, ACTRT3, ACVR1B, ACVR2B, ADA, ADAMTSL4, ADCYAP1R1, ADGRA2, ADORA2B, AFF3, AGL, AGPS, AGRN, AHCTF1, AHCYL1, AHNAK, AHSP, AKAP13, ALDH1B1, AMER2, AMMECR1, ANGEL2, ANKMY2, ANKRD10, ANKRD6, ANOS1, ANP32A, ANXA11, AP1AR, AP1S2, AP3B1, AP3D1, APOBEC3F, AQP11, ARFIP1, ARG2, ARHGAP29, ARHGEF7, ARID2, ARID5A, ARMC10, ARNT, ARV1, ASB8, ASPM, ASRGL1, ASXL2, ATF2, ATOH8, ATOSA, ATP5F1E, ATP6V0A4, ATRX, ATXN2, AZIN1, B3GALT5, B3GAT3, B3GNT5, B3GNT7, B4GALT6, BAALC, BACE1, BACH1, BACH2, BAG4, BAMBI, BBS4, BBX, BCAT1, BCKDHB, BCL11A, BCL6, BCLAF1, BCOR, BEND7, BHLHE40, BLNK, BLTP2, BLVRA, BMAL2, BMF, BMPR2, BOK, BRI3, BTG2, BUB3, C14orf132, C18orf54, C1orf115, C1orf94, C21orf91, C5orf22, C6orf141, CA11, CA2, CA8, CACNA2D1, CADM3, CALD1, CAMK2N1, CAMK2N2, CANX, CAPN15, CARNMT1, CASD1, CBLN1, CBX2, CCDC18, CCDC6, CCDC90B, CCKBR, CCNE2, CCPG1, CD200, CD44, CDC42, CDC42EP3, CDC42SE2, CDK17, CDK2, CDK6, CDKN1B, CDX2, CELSR2, CENPN, CEP41, CEP70, CFAP95, CHD4, CHN2, CHRM3, CHRNA5, CHST6, CHSY1, CIART, CIRBP, CITED2, CLDN10, CLDN2, CLDN6, CLEC4D, CLIC4, CLIP1, CLK1, CNKSR2, CNOT4, CNPY3, CNTNAP2, CNTRL, COA1, COL22A1, COL4A1, COL6A1, COL6A2, COL9A3, CORO6, COTL1, CPEB4, CPM, CPT1A, CRABP2, CRIPTO, CRKL, CRLF1, CRLS1, CSMD2, CSNK1G2, CSNK2A1, CST4, CTDSPL, CTHRC1, CTNNA1, CUL3, CUX1, CXCL14, CYB5A, CYP1A1, CYP26A1, CYRIA, DAB1, DACT1, DACT3, DAPK1, DBNDD1, DCBLD2, DCLK1, DCUN1D4, DDIT4, DDX17, DDX25, DDX3X, DDX3Y, DDX42, DENND4C, DEPTOR, DHRS3, DHX32, DHX9, DIDO1, DIRAS3, DISP1, DLC1, DLGAP1, DLX2, DLX5, DPP6, DPPA3, DPYSL3, DPYSL4, DRAXIN, DSC2, DSP, DUSP10, DUSP5, DUSP6, DUSP9, DYNC1I1, EEA1, EFNB2, EGFR, EHMT1, EIF2S3, EIF4B, EIF4EBP2, EIF4G3, ELF3, ELF4, ELL2, ELOVL6, ELP4, EMILIN2, EML4, ENC1, ENO3, ENPP1, ENPP2, ENTREP1, EOMES, EPB41, EPB41L2, EPHA1, EPHA2, EPHB3, EPHB6, EPPK1, ERBB2, ERBB3, ERCC4, ERI1, ERRFI1, ESCO1, ESYT3, ETFDH, ETS1, ETV6, EXD2, EXT1, FABP7, FADS1, FAM107B, FAM110B, FAM124B, FAM13A, FAM171B, FAM20A, FAM53B, FAM89A, FAR1, FBN1, FBXL7, FBXO25, FBXW11, FCF1, FEM1B, FEM1C, FERMT1, FEZ1, FGD4, FGD5, FGF2, FHL1, FIGN, FKBP5, FLNB, FLNC, FLRT2, FMNL2, FNBP1, FNBP1L, FNDC3B, FNDC5, FNIP1, FOS, FOXD3, FOXJ3, FOXO4, FOXO6, FOXP1, FRAT2, FRS2, FUS, FXYD6, FZD10, FZD7, G3BP1, G3BP2, GABBR1, GABPA, GABRE, GAD1, GADD45G, GALNT12, GALNT14, GALNT6, GALR2, GATA3, GATA6, GCNT2, GDAP1, GFPT2, GHR, GKAP1, GLI2, GLS, GLT1D1, GM2A, GMFB, GNA13, GNAL, GNAS, GNB4, GNG2, GNG4, GOLGA8A, GPC6, GPD2, GPLD1, GPM6B, GPRC5A, GRB14, GREM2, GRK5, GTF2I, GTSE1, GULP1, H2BC9, HAS2, HAS3, HDAC9, HECTD1, HES1, HESX1, HHATL, HIPK2, HK2, HLA-DPB1, HMOX1, HNMT, HNRNPH1, HNRNPU, HOMER3, HOXA1, HOXA2, HOXA5, HOXD3, HPCAL1, HPGD, HPS3, HSD17B11, HSD17B12, HSP90B1, HSPA4, HSPB8, HTATSF1, HTR1D, HTR3A, HUNK, HYCC2, IAH1, ICMT, ID3, ID4, IER5L, IFI16, IFITM1, IFT22, IGFBP6, IL10RB, IL1RAP, IL4R, IL6ST, IMPACT, IMPG1, INA, INCENP, INTS10, IPO8, IRF9, IRX2, ISOC2, ISYNA1, ITCH, ITGA6, ITGB2, ITGB8, ITIH5, ITPK1, ITPR2, IWS1, JADE1, JADE3, JAG1, JAKMIP2, JAM3, JCAD, JMJD1C, JUN, JUP, KANSL1, KAT2B, KAT7, KCNG1, KCNG3, KCNJ4, KCNN2, KCNN4, KCNT2, KCTD7, KDELR2, KDR, KHDC4, KIAA1549, KIF1A, KIF3A, KIFAP3, KLF13, KLF4, KLF7, KLF8, KLHDC7A, KLHL18, KLHL29, KLHL4, KMT2A, KMT2C, KMT2E, KMT5A, KNL1, LAMC2, LARS1, LCA5, LDAF1, LEMD1, LETMD1, LFNG, LGALS8, LHFPL4, LHX6, LIMD1, LITAF, LMBR1, LMCD1, LMO3, LPAR3, LPAR4, LPIN1, LPP, LRAT, LRFN4, LRP10, LRRC23, LRRC4, LRRC8A, LRRK1, LRRN2, LSM14B, LTBP3, LYPD1, LYRM7, M6PR, MAGI2, MAL2, MAML2, MAML3, MAN1C1, MAP1B, MAP2, MAP3K8, MAPK14, MAPKAPK2, MATR3, MBNL1, MCHR1, MCOLN3, MCTP1, MDK, MECOM, MED13L, MED18, MED31, MEIS1, MEIS2, MERTK, METRN, METTL16, MIB1, MID1, MIDEAS, MIER3, MIMS2, MINDY2, MITF, MLXIP, MME, MMP15, MMRN2, MOB1A, MOB3B, MOCS3, MPHOSPH9, MPP2, MRAS, MRPS6, MRS2, MSMO1, MSX2, MT1A, MT1E, MT1H, MT1X, MTAP, MTSS1, MYC, MYCT1, MYH10, MYH3, MYLIP, MYO5B, MYRFL, NAALAD2, NAIP, NASP, NAV2, NBEAL1, NCAM1, NCOA2, NCOA3, NDRG2, NEFH, NES, NEURL2, NFATC3, NFE2L2, NFIA, NHS, NHSL1, NIPBL, NLGN4X, NMU, NOCT, NOTCH2, NPPB, NR1D2, NR2C1, NR2F6, NRIP1, NRP1, NRXN3, NUAK1, NUDT4, NUP133, NUP43, NXPE3, OAZ2, OLIG2, OPRK1, OSTM1, OTUD7B, P3H2, PAFAH1B1, PALLD, PALM2AKAP2, PALS1, PANX1, PAPPA, PAQR3, PAXBP1, PBX1, PCBP2, PCDH17, PCDH19, PCED1B, PCM1, PCNX2, PDE4DIP, PDGFB, PDGFC, PDGFRA, PDK1, PDLIM1, PDLIM7, PDZD4, PEAR1, PEG10, PEX13, PEX5, PGAM5, PGAP1, PGGT1B, PGPEP1, PHACTR2, PHC1, PHF20L1, PHKA1, PHLDB2, PIAS1, PIERCE2, PIK3C2A, PIK3C2B, PKP2, PLAG1, PLAGL1, PLCG2, PLCH1, PLEKHA2, PLEKHA5, PLEKHA6, PLEKHB1, PLIN2, PLK4, PLP1, PLPP4, PLXNA2, PLXNB1, PLXND1, PMAIP1, PMP22, PNMA6A, POLD4, POLH, POLK, POLR3G, POSTN, PPAN, PPFIBP1, PPIA, PPM1D, PPM1H, PPP1R1A, PPP2R1B, PPP2R3A, PPP6R3, PRDM14, PREX2, PRICKLE1, PRODH, PRPF6, PRR5, PRRC2C, PRRG1, PRSS1, PRSS23, PRTG, PRXL2A, PSPC1, PTBP2, PTBP3, PTGR3, PTPRF, PTPRZ1, PYCR2, RAB14, RAB18, RAB38, RAB3B, RAB8B, RABGAP1L, RAPGEF5, RAPH1, RARA, RARB, RARRES2, RASD1, RASSF8, RBAK, RBM15, RBM20, RBM25, RBM26, RBM33, RBMS1, RBP1, RBPJ, RCAN3, REC8, REEP6, REL, REPIN1, RERE, RET, RFX3, RFX7, RGMB, RGS17, RGS4, RHBDF2, RHOC, RHOT1, RIC8B, RIMKLB, RIN2, RIPOR3, RND1, RNF152, RNF38, ROR1, RORA, RPL10, RPP25, RPRD1A, RPRM, RPS27L, RPUSD4, RSBN1, RSRP1, RTKN, RTL5, RTN3, RTN4, RTTN, RUNX1T1, RUNX3, RWDD2B, RYR3, SAMD4A, SAMHD1, SCARB1, SCFD2, SCML1, SDE2, SDHAF4, SEMA3A, SEMA6D, SERF1A, SERPINB9, SERPIND1, SERTAD2, SESN2, SETX, SEZ6L, SF1, SFRP2, SGCE, SGCG, SH3BGRL2, SH3BP4, SH3D19, SH3PXD2A, SH3YL1, SHANK2, SHD, SHISA2, SIPA1, SIPA1L1, SIPA1L2, SKAP2, SKIL, SLC10A3, SLC11A2, SLC13A3, SLC15A2, SLC16A10, SLC16A9, SLC1A1, SLC1A6, SLC22A23, SLC25A13, SLC25A15, SLC29A1, SLC2A3, SLC35F2, SLC35F6, SLC37A1, SLC39A14, SLC39A6, SLC43A3, SLC44A1, SLC4A7, SLC66A3, SLC7A5, SMAD2, SMAD3, SMAD5, SMAD6, SMG1, SMG7, SMIM43, SMPDL3B, SMYD2, SNAP23, SNAPC1, SNRPN, SNTB2, SNX9, SOCS2, SOCS3, SORBS1, SOX11, SOX3, SOX4, SP8, SPARCL1, SPATA17, SPEN, SPIN3, SPINT1, SPOP, SPRED2, SPTBN1, SRPK1, SRPX2, SSBP1, SSBP4, ST3GAL1, STK17A, STK4, STON2, STOX2, STRA6, STRAP, STT3B, STYX, SULF1, SULT1A1, SULT1A2, SUPT16H, SUSD3, SYNJ1, SYTL2, TACC2, TAF15, TAF3, TAGLN, TAGLN3, TAOK1, TASOR2, TBC1D1, TBC1D16, TBC1D5, TBL1XR1, TBX3, TCERG1L, TCF7, TCF7L1, TCHP, TDRP, TEAD1, TENM4, TENT2, TENT5A, TENT5B, TERF1, TESMIN, TFAP2A, TFAP2C, TFPI, TFRC, THADA, THBS1, THEM5, THSD7A, THY1, TIAM1, TIMP3, TLCD3A, TLDC2, TLE1, TM6SF1, TM7SF3, TMEM131L, TMEM132B, TMEM135, TMEM158, TMEM178A, TMEM200A, TMEM266, TMEM38B, TMEM41B, TMEM59L, TMEM63A, TMEM88, TMOD3, TMPRSS2, TNC, TNFRSF25, TNFRSF8, TNFSF15, TNKS2, TNRC6A, TNS3, TOB1, TOX, TOX2, TOX3, TP53, TP53BP1, TPD52, TPGS2, TPM4, TPP2, TPRA1, TRA2B, TRAK1, TRAPPC14, TRH, TRIB2, TRIM14, TRPM7, TRPS1, TSHZ1, TSHZ3, TSPAN18, TSPYL2, TSR1, TTC13, TTC39C, TUT7, TXLNG, TXNIP, TYRO3, U2AF1, UBA6, UBE2D3, UBE2W, UFM1, UGCG, UHMK1, UNC5D, UNKL, URGCP, USP25, USP3, USP42, USP47, UST, UTF1, VAPB, VASP, VAT1, VDR, VENTX, VEPH1, VIM, VMP1, VPS37B, VSNL1, WBP1L, WDFY1, WDR44, WDR86, WFIKKN1, WIPF1, WNK1, WNT3, WNT5A, WNT5B, WSB1, XKR6, XPO7, YAF2, YARS1, YKT6, YTHDC1, ZBTB3, ZC3H11A, ZCCHC7, ZDHHC17, ZEB2, ZFAND3, ZFHX3, ZFP36L2, ZFP64, ZFP91, ZFR, ZIC2, ZKSCAN7, ZMAT3, ZMIZ1, ZMYM2, ZNF101, ZNF208, ZNF3, ZNF317, ZNF343, ZNF395, ZNF398, ZNF488, ZNF560, ZNF607, ZNF608, ZNF614, ZNF638, ZNF655, ZNF660, ZNF669, ZNF678, ZNF703, ZNF75D, ZNF785, ZSCAN10, ZSCAN2, ZXDC
